Gene lists read by software from the paper's tables and supplementary files (Rummagene). Names were converted to human gene symbols, whatever the organism studied; row order is not kept.

Genes (214): ABCA13, ABHD11, ADAMTS12, ADAMTS14, ADGRB3, ADGRG4, ADGRV1, AFG1L, AGXT, AHCY, AMY2B, ARHGEF1, ARHGEF10, ASB15, ASCL4, ATN1, ATP13A5, BAG6, BANK1, BRSK1, C10orf71, C1QL3, C2CD3, CACNA1G, CACNA1S, CAMKMT, CBY2, CEP112, CFAP70, CFB, CHL1, CHPF, CLDN6, CLIP2, CNBD1, CNBD2, CNTNAP4, COL7A1, CPZ, CTSH, CTSK, CYP11B1, CYP7B1, DCAF12L2, DCLRE1A, DGKH, DIMT1, DIS3L2, DLX4, DMXL2, DNAH17, DOCK2, ELMOD3, ENAH, EPHA7, EPHB4, ERMP1, FAM133A, FAM186A, FAM20C, FAM221A, FBXW7, FGD6, FGF14, FOXO1, FOXP2, G2E3, GALNT7, GAREM2, GCG, GIMAP5, GPR31, HECW1, HERC3, HIVEP3, HSD3B2, IFT43, IGSF9B, IL24, INTS6, ITGA10, ITGA2, ITPR1, JRKL, KCNB2, KCNH3, KCNIP1, KCNIP3, KIAA0040, KIF1A, KRT33A, KRTAP4-3, KRTAP5-7, L1TD1, LCT, LMOD2, LNP1, LRBA, LRRC59, LY9, MAFG, MAP2K7, MAP3K19, MAP6, MARK1, MCF2L2, MED1, MEIOC, MEX3D, MOV10L1, MPPE1, MROH8, MTR, MUC19, MYOZ3, NACA, NADK2, NEU4, NFAT5, NIPAL3, NLRP2, NPAS3, NRXN1, NUP160, NUP93, OBSCN, OR10K1, OR11L1, OR4C46, OR4M1, OSR1, OVCH2, P4HA2, PCDH15, PCDHB7, PCSK5, PFDN5, PLCD3, PLEKHB2, PLEKHG6, PLIN4, PLXNA4, POLR3A, PRB3, PRDM2, PRG4, PRKCSH, PRKDC, PRKRA, PRRC2A, PSG5, PWWP2B, RAG1, RECQL4, RGCC, RGS7, RMND1, RNF128, RNF212, RP1L1, RUFY1, SACK1A, SCAF1, SCARF2, SCN2A, SCN4A, SCYL2, SERPINF2, SETD2, SGMS1, SH2D3C, SH3KBP1, SHPRH, SIPA1L1, SIPA1L3, SKIL, SLC13A4, SLC22A16, SLC27A3, SLC34A2, SLC9A4, SPP1, SRP72, STK39, STRN, SUCO, SVIL, TAF1C, TAMM41, TBC1D16, TCF19, TCF3, TENT4B, TGS1, THRAP3, TMEM187, TNFAIP8, TNFSF9, TP63, TRIM77, TSKS, TTLL4, TTLL7, TUBGCP6, UNC13B, URI1, WDR87, ZBTB33, ZC3H12B, ZNF100, ZNF578, ZNF681, ZNF746, ZNF841
Column: 13073_2021_926_MOESM5_ESM.xlsx-BoC106C6-gene

Genes (228): ABCA13, ABHD11, ACMSD, ADAMTS12, ADAMTS14, ADGRB3, ADGRG4, ADGRV1, AFG1L, AGXT, AHCY, AMY2B, APC, ARHGEF1, ARHGEF10, ASB15, ASCL4, ATP13A5, BAG6, BANK1, BRSK1, C10orf71, C1QL3, C2CD3, CACNA1S, CACNB2, CAMKMT, CBY2, CCDC180, CEP112, CFAP70, CFB, CHL1, CHPF, CLDN6, CLIP2, CNBD1, CNBD2, CNTNAP4, COL7A1, CTSH, CTSK, CYP11B1, CYP7B1, DCAF12L2, DCLRE1A, DGKH, DIMT1, DIS3L2, DLX4, DMXL2, DNAH17, DOCK2, ELMOD3, EMC1, ENAH, EPHA7, EPHB4, ERMP1, FAM133A, FAM186A, FAM20C, FAM221A, FBXW7, FGD6, FGF14, FOXO1, FOXP2, FPGT, G2E3, GABARAPL2, GAREM2, GCG, GH1, GIMAP5, GPR31, GRAP, HECW1, HERC3, HIVEP3, HS2ST1, HSD3B2, IFT43, IGSF9B, IL24, INTS6, ITGA10, ITGA2, ITPR1, JRKL, KCNB2, KCNH3, KCNIP3, KIAA0040, KIF1A, KRT33A, KRTAP4-3, KRTAP5-7, L1TD1, LCT, LKAAEAR1, LMOD2, LNP1, LOXL4, LRBA, LRG1, LRRC59, LY9, MADCAM1, MAFG, MAP2K7, MAP3K19, MAP6, MARK1, MCF2L2, MED1, MEIOC, MEX3D, MOV10L1, MPPE1, MROH8, MTR, MYOZ3, NACA, NADK2, NEU4, NFAT5, NIPAL3, NLRP2, NPAS3, NRXN1, NT5C1B, NUP160, NUP93, OBSCN, OR10K1, OR11L1, OR12D2, OR4C46, OR4M1, OSR1, P4HA2, PCDH15, PCDHA10, PCDHB7, PCDHGA2, PCDHGB4, PCDHGB7, PCSK5, PFDN5, PLEKHG6, PLXNA4, POLR3A, PRDM2, PRG4, PRKCSH, PRKDC, PRKRA, PRRC2A, PSG5, PWWP2B, RAG1, RBM8A, RGCC, RGS7, RNF128, RNF212, RP1L1, RUFY1, SACK1A, SCAF1, SCARF2, SCN2A, SCN4A, SCYL2, SERPINF2, SETD2, SGMS1, SH2D3C, SH3KBP1, SIPA1L1, SIPA1L3, SKIL, SLC13A4, SLC22A16, SLC27A3, SLC34A2, SLC9A4, SPNS1, SPP1, SRP72, STK39, STRN, SUCO, SVIL, TAF1C, TAMM41, TBC1D16, TCF3, TENT4B, TGS1, THRAP3, TMEM187, TNFSF9, TNNI3K, TOMM5, TP53, TP63, TSKS, TTLL4, TTLL7, TUBGCP6, UBQLN3, UNC13B, URI1, UTP14A, WDR87, WEE2, ZBED6, ZBTB33, ZC3H12B, ZNF100, ZNF578, ZNF625, ZNF746, ZNF790, ZNF836, ZNF841
Column: 13073_2021_926_MOESM5_ESM.xlsx-BoC106C6-CGI_gene

Genes (207): ABCA13, ABHD11, ADAMTS12, ADAMTS14, ADAP2, ADGRB3, AFG1L, AGXT, AHCY, AMY2B, ANKLE1, AR, ARHGAP30, ARHGEF1, ARHGEF10, ARHGEF5, ASB15, ASCL4, ATN1, ATP11A, ATP13A5, BAG6, BANK1, BRAF, BRSK1, C10orf71, C1QL3, C2CD3, CACNA1S, CAMKMT, CBY2, CEL, CEP112, CFAP70, CFB, CHL1, CHPF, CLDN6, CLIP2, CNBD1, CNBD2, COL7A1, COX7A2, CTSH, CTSK, CYP11B1, CYP7B1, DCAF12L2, DCLRE1A, DGKH, DIMT1, DIS3L2, DLX4, DNAH17, DOCK2, ELMOD3, ENAH, EPHA7, EPHB4, ERMP1, FAM133A, FAM20C, FAM221A, FBXW7, FGD6, FGF14, FOXO1, G2E3, GAREM2, GCG, GIMAP5, GPR31, HCLS1, HECW1, HERC3, HIVEP3, HSD3B2, IFT43, IGSF9B, IL24, INTS6, IRF2, ITGA10, ITGA2, ITPR1, JRKL, KCNB2, KCNH3, KCNIP1, KCNIP3, KIF1A, KRT33A, KRTAP4-3, L1TD1, LCT, LMOD2, LRBA, LRRC59, LY9, MAFG, MAP2K7, MAP3K19, MAP6, MCF2L2, MED1, MEIOC, MEX3D, MOV10L1, MPPE1, MROH8, MTR, MUC19, MYOZ3, NADK2, NEU4, NFAT5, NIPAL3, NLRP2, NPAS3, NRXN1, NTRK2, NUP160, NUP93, OBSCN, OR10K1, OR11L1, OR4C46, OR4M1, OSR1, OVCH2, P4HA2, PCDHB7, PFDN5, PLCD3, PLEKHB2, PLEKHG6, PLXNA4, POLR3A, PRDM2, PRG4, PRKCSH, PRKDC, PRKRA, PRRC2A, PSG5, PWWP2B, RAG1, RGCC, RGS7, RNF128, RNF212, RP1L1, RUFY1, SACK1A, SCAF1, SCN2A, SCN4A, SERPINF2, SETD2, SGMS1, SH2D3C, SH3KBP1, SHPRH, SIPA1L1, SIPA1L3, SKIL, SLC13A4, SLC22A16, SLC27A3, SLC34A2, SLC9A4, SPP1, SRP72, STRN, SUCO, SVIL, SYNE1, TAF1C, TAMM41, TBC1D16, TCF19, TCF3, TENT4B, TGS1, THRAP3, TMEM187, TNFAIP8, TNFSF9, TP63, TRIM77, TSKS, TTLL4, TTLL7, TUBGCP6, UBXN11, UNC13B, URI1, VSTM1, WDR87, ZBTB33, ZC3H12B, ZNF100, ZNF578, ZNF681, ZNF714, ZNF746, ZNF841
Column: 13073_2021_926_MOESM5_ESM.xlsx-BoC106C8-gene

Genes (227): ABCA13, ABHD11, ACMSD, ADAMTS12, ADAMTS14, ADAP2, ADGRB3, AFG1L, AGXT, AHCY, AMY2B, ANKLE1, APC, AR, ARHGAP30, ARHGEF1, ARHGEF10, ARHGEF5, ASB15, ASCL4, ATP11A, ATP13A5, BAG6, BANK1, BRAF, BRSK1, C10orf71, C1QL3, C2CD3, CACNA1S, CACNB2, CAMKMT, CBY2, CCDC180, CEL, CEP112, CFAP70, CFB, CHL1, CHPF, CLDN6, CLIP2, CNBD1, CNBD2, COL7A1, COX7A2, CTSH, CTSK, CYP11B1, CYP7B1, DCAF12L2, DCLRE1A, DGKH, DIMT1, DIS3L2, DLX4, DNAH17, DOCK2, ELMOD3, EMC1, ENAH, EPHA7, EPHB4, ERMP1, FAM133A, FAM20C, FAM221A, FBXW7, FGD6, FGF14, FOXO1, FPGT, G2E3, GABARAPL2, GAREM2, GCG, GH1, GIMAP5, GPR31, GRAP, HCLS1, HECW1, HERC3, HIVEP3, HS2ST1, HSD3B2, IFT43, IGSF9B, IL24, INTS6, IRF2, ITGA10, ITGA2, ITPR1, JRKL, KCNB2, KCNH3, KCNIP3, KIF1A, KRT33A, KRTAP10-1, KRTAP4-3, L1TD1, LCT, LKAAEAR1, LMOD2, LOXL4, LRBA, LRG1, LRRC59, LY9, MADCAM1, MAFG, MAP2K7, MAP3K19, MAP6, MCF2L2, MED1, MEIOC, MEX3D, MOV10L1, MPPE1, MROH8, MTR, MYOZ3, NADK2, NEU4, NFAT5, NIPAL3, NLRP2, NPAS3, NRXN1, NT5C1B, NTRK2, NUP160, NUP93, OBSCN, OR10K1, OR11L1, OR12D2, OR4C46, OR4M1, OSR1, P4HA2, PCDHA10, PCDHB7, PCDHGA2, PCDHGB4, PCDHGB7, PFDN5, PLEKHG6, PLXNA4, POLR3A, PRB2, PRDM2, PRG4, PRKCSH, PRKDC, PRKRA, PRRC2A, PSG5, PWWP2B, RAG1, RBM8A, RGCC, RGS7, RNF128, RNF212, RP1L1, RUFY1, SACK1A, SARM1, SCAF1, SCN2A, SCN4A, SERPINF2, SETD2, SGMS1, SH2D3C, SH3KBP1, SIPA1L1, SIPA1L3, SKIL, SLC13A4, SLC22A16, SLC27A3, SLC34A2, SLC9A4, SPNS1, SPP1, SRP72, STRN, SUCO, SVIL, SYNE1, TAF1C, TAMM41, TBC1D16, TCF3, TENT4B, TGS1, THRAP3, TMEM187, TNFSF9, TNNI3K, TOMM5, TP63, TSKS, TTLL4, TTLL7, TUBGCP6, UBQLN3, UNC13B, URI1, UTP14A, WDR87, WEE2, ZBED6, ZBTB33, ZC3H12B, ZNF100, ZNF578, ZNF714, ZNF746, ZNF790, ZNF836, ZNF841
Column: 13073_2021_926_MOESM5_ESM.xlsx-BoC106C8-CGI_gene

Genes (238): ABCA6, ABCC12, ADAMTSL1, ADGRD1, ADH1C, ADRA1A, AFF2, AGAP6, AGFG1, ANO1, APC, APOB, AR, ARHGDIB, ARK2C, ASB14, ATN1, ATP1B4, ATXN3, BCL2L10, BHLHA9, BNIP5, BPIFB2, BRINP3, BSX, BTN3A2, C1orf94, CATSPERE, CCT6A, CD86, CDHR2, CFAP299, CFAP44, CFH, CHD1, CHST1, CKAP2, CLEC6A, CLSTN2, COL11A2, COL1A2, COL5A2, COL6A5, COL7A1, CPSF3, CPXCR1, CRYAA, CSGALNACT1, CSMD3, CTSC, CYP1A2, DDX54, DEAF1, DHTKD1, DHX8, DHX9, DICER1, DNAH8, DNAJC11, DPP6, DUOX1, EHMT1, EMID1, ENOX1, EPOP, EVL, FAM120B, FAM124A, FAM186A, FAM20C, FANCC, FGD6, FIG4, FITM2, FSIP2, GABRR3, GGT7, GHR, GNA15, GNPTG, GOLGA6L2, GPRIN1, GSX1, HELB, HIVEP1, HS3ST3B1, HSD17B11, IGDCC3, IGF2BP3, IL6ST, INPP5J, ISLR2, ITGA2B, ITIH2, ITSN2, JMJD1C, KALRN, KAT2B, KCNC1, KCNG3, KCNJ9, KCNN3, KCNQ3, KIAA0040, KIF26B, KLHL25, KNDC1, KRT1, KRT10, KRT4, KRTAP4-8, KRTAP5-5, KRTAP5-7, LIMCH1, LRP1, LRRC41, LTBP1, LVRN, LYPD2, LYRM2, MAN2A2, MAP3K19, MEIS2, MGRN1, MKX, MMP9, MOV10L1, MPDZ, MROH2A, MUC19, MUC4, NBEAL2, NOL10, NRG3, OLFM1, OR5B2, OR5F1, ORC6, OTOG, OTUD6A, OTULINL, OVCH2, PACS1, PBX4, PCDH10, PCDH12, PCDH15, PCGF2, PCSK5, PFKFB3, PIK3CA, PIK3R1, PKHD1L1, PKLR, PLAC8L1, PLCG2, PLEKHA5, PLEKHM1, PLK3, PLXNB3, PNPLA7, PPDPF, PPEF1, PRB3, PRG4, PRMT8, PROK1, PROX1, PRR12, PSG9, PTPN21, PTPN3, PTPRS, PTPRZ1, PYROXD1, QRICH1, QSOX1, REXO1, RFC3, RGPD3, RHBDF1, RNF212, RNF217, RP1L1, SCARA5, SDK1, SEC23B, SHISA2, SLC10A7, SLC12A8, SLC17A6, SLC17A7, SLC40A1, SLIT2, SMAD9, SMARCB1, SNX9, SOX17, SPTBN4, STXBP1, SYNE1, SYNJ1, SYNM, SYT17, TARS1, TCF24, TENM4, TLL1, TOGARAM2, TOP3B, TP53, TRPC3, TUT4, UBE2L6, UBXN2B, UGT3A2, UNC5D, UPRT, UROS, VCX, VPS13B, VSIG10L, VSIG4, VWA1, VWDE, WARS2, WDFY4, WWC3, ZBTB20, ZBTB35, ZER1, ZFP62, ZNF280B, ZNF280D, ZNF462, ZNF467, ZNF575, ZNF786
Column: 13073_2021_926_MOESM5_ESM.xlsx-BoC209K1-gene

Genes (259): ABCA6, ABCC12, ADAMTSL1, ADGRD1, ADORA2A, ADRA1A, AFF2, AGAP6, AGFG1, ANO1, APC, APOB, APOBEC3F, AR, ARHGDIB, ARK2C, ASB14, ATF5, ATN1, ATP1B4, ATXN3, BCL2L10, BHLHA9, BNIP5, BORCS7, BPIFB2, BRINP3, BSX, BTN3A2, C16orf89, C1orf94, CATSPERE, CCT6A, CD86, CDHR2, CFAP299, CFAP44, CFH, CHD1, CHST1, CKAP2, CLEC6A, CLSTN2, COL11A2, COL1A2, COL5A2, COL6A5, COL7A1, CPSF3, CPXCR1, CRPPA, CRYAA, CSGALNACT1, CSMD3, CTSC, CYP1A2, DDX54, DHTKD1, DHX8, DHX9, DICER1, DNAAF19, DNAH8, DNAJC11, DPP6, DUOX1, EHMT1, EMID1, ENOX1, EPOP, EVL, FAM124A, FAM20C, FANCC, FGD6, FIG4, FITM2, FNIP1, FSIP2, GABRR3, GGT7, GHR, GNA15, GNPTG, GOLGA6L2, GPRIN1, GSX1, HAUS4, HELB, HIVEP1, HNRNPK, HS3ST3B1, HSD17B11, HSD17B12, IGDCC3, IGF2BP3, IL6ST, INPP5J, ISLR2, ITGA2B, ITIH2, ITSN2, JMJD1C, KAT2B, KCNC1, KCNG3, KCNJ9, KCNN3, KCNQ3, KCNRG, KIAA0040, KIF26B, KLHL25, KMT2A, KNDC1, KRT1, KRT10, KRT4, KRTAP4-8, KRTAP5-5, KRTAP5-7, LIMCH1, LRP1, LRRC41, LVRN, LYPD2, LYRM2, MAN2A2, MAP3K19, MDC1, MEIS2, MGRN1, MKX, MMP9, MOV10L1, MPDZ, MROH2A, MROH8, MUC4, MYOT, NAGLU, NBEAL2, NEDD9, NOL10, NRG3, OLFM1, OR2L2, OR5B2, OR5F1, OR5K2, ORC6, OTOG, OTUD6A, OTULINL, PACS1, PBX4, PCDH10, PCDH12, PCDHGA4, PCDHGA7, PCGF2, PCSK5, PFKFB3, PIK3R1, PKHD1L1, PKLR, PLAC8L1, PLCG2, PLEKHA5, PLEKHM1, PLK3, PLXNB3, PNPLA7, PRB2, PRG4, PRMT5, PRMT8, PROK1, PROX1, PRR12, PSG9, PTPN21, PTPN3, PTPRS, PTPRZ1, PYROXD1, QRICH1, RAET1E, RBMXL1, REXO1, RFC3, RGPD3, RHBDF1, RNF212, RNF217, RP1L1, SCARA5, SCN1A, SCN3A, SDK1, SEC23B, SHISA2, SLC10A7, SLC12A8, SLC17A6, SLC17A7, SLC40A1, SLIT2, SMAD9, SMARCB1, SNW1, SOX17, SPTBN4, STXBP1, SYNE1, SYNJ1, SYNM, SYT17, TACR3, TARS1, TCF24, TENM4, TLL1, TOGARAM2, TONSL, TOP3B, TP53, TRPC3, TSSK1B, TTN, TUT4, UBE2L6, UBXN2B, UGT3A2, UNC5D, UPRT, UROS, VCX, VPS13B, VSIG10L, VSIG4, VWA1, VWDE, WARS2, WDFY4, WWC3, ZBED2, ZBTB20, ZBTB35, ZER1, ZFP62, ZNF280B, ZNF280D, ZNF462, ZNF467, ZNF575, ZNF700, ZNF726, ZNF786
Column: 13073_2021_926_MOESM5_ESM.xlsx-BoC209K1-CGI_gene

Genes (233): ABCA6, ABCC12, ADAMTSL1, ADGRD1, ADH1C, ADRA1A, AFF2, AGAP6, AGFG1, ANO1, APC, APOB, ARHGDIB, ARK2C, ASB14, ATN1, ATP1B4, ATXN3, BCL2L10, BNIP5, BPIFB2, BRINP3, BSX, BTN3A2, C1orf94, CATSPERE, CCT6A, CD86, CDHR2, CFAP299, CFAP44, CFH, CHD1, CKAP2, CLEC6A, CLSTN2, COL11A2, COL1A2, COL5A2, COL6A5, COL7A1, CPSF3, CPXCR1, CRYAA, CSGALNACT1, CSMD3, CTSC, CYP1A2, DDX54, DEAF1, DHTKD1, DHX8, DHX9, DICER1, DNAH8, DNAJC11, DPP6, DUOX1, EHMT1, EMID1, ENOX1, EVL, FAM124A, FAM186A, FANCC, FGD6, FIG4, FITM2, FSIP2, GABRR3, GFI1, GGT7, GHR, GNA15, GNPTG, GOLGA6L2, GPRIN1, GRM1, GSX1, HELB, HIVEP1, HS3ST3B1, HSD17B11, IGDCC3, IGF2BP3, IL6ST, INPP5J, ISLR2, ITGA2B, ITIH2, ITSN2, JMJD1C, KALRN, KAT2B, KCNC1, KCNG3, KCNN3, KCNQ3, KIAA0040, KIF26B, KLHL25, KNDC1, KRR1, KRT1, KRT10, KRT4, KRTAP5-5, LIMCH1, LRP1, LRRC41, LTBP1, LVRN, LYPD2, LYRM2, MAN2A2, MAP3K19, MARCKSL1, MEIS2, MGRN1, MKX, MMP9, MOV10L1, MPDZ, MROH2A, MUC4, NAF1, NBEAL2, NKAP, NOL10, NRG3, OLFM1, OR5B2, OR5F1, ORC6, OTOG, OTUD6A, OTULINL, OVCH2, PACS1, PBX4, PCDH10, PCDH12, PCDH15, PCGF2, PCSK5, PFKFB3, PIK3CA, PIK3R1, PKHD1L1, PKLR, PLAC8L1, PLCG2, PLEKHA5, PLEKHM1, PLK3, PLXNB3, PNPLA7, PPDPF, PPEF1, PRG4, PRMT8, PROK1, PROX1, PRR12, PSG9, PTPN21, PTPN3, PTPRS, PTPRZ1, PYROXD1, QRICH1, QSOX1, REXO1, RFC3, RGPD3, RHBDF1, RIOK1, RNF212, RNF217, SCARA5, SDK1, SEC23B, SEC63, SHISA2, SLC10A7, SLC17A6, SLC17A7, SLC40A1, SLIT2, SMAD9, SMARCB1, SNX9, SOX17, SPTBN4, STXBP1, SYNE1, SYNJ1, SYNM, SYT17, TARS1, TCF24, TENM4, TLL1, TOGARAM2, TOP3B, TP53, TRPC3, TUT4, UBE2L6, UBXN2B, UGT3A2, UNC5D, UPRT, UROS, VCX, VPS13B, VSIG10L, VWA1, VWDE, WARS2, WDFY4, WWC3, ZBTB20, ZBTB35, ZER1, ZFP62, ZNF208, ZNF280B, ZNF280D, ZNF462, ZNF467, ZNF575, ZNF786
Column: 13073_2021_926_MOESM5_ESM.xlsx-BoC209C4-gene

Genes (254): ABCA6, ABCC12, ADAMTSL1, ADGRD1, ADORA2A, ADRA1A, AFF2, AGAP6, AGFG1, ANO1, APC, APOB, APOBEC3F, ARHGDIB, ARK2C, ASB14, ATF5, ATN1, ATP1B4, ATXN3, BCL2L10, BNIP5, BORCS7, BPIFB2, BRINP3, BSX, BTN3A2, C16orf89, C1orf94, CATSPERE, CCT6A, CD86, CDHR2, CFAP299, CFAP44, CFH, CHD1, CKAP2, CLEC6A, CLSTN2, COL11A2, COL1A2, COL5A2, COL6A5, COL7A1, CPSF3, CPXCR1, CRPPA, CRYAA, CSGALNACT1, CSMD3, CTSC, CYP1A2, DDX54, DHTKD1, DHX8, DHX9, DICER1, DNAAF19, DNAH8, DNAJC11, DPP6, DUOX1, EHMT1, EMID1, ENOX1, EVL, FAM124A, FANCC, FGD6, FIG4, FITM2, FNIP1, FSIP2, GABRR3, GFI1, GGT7, GHR, GNA15, GNPTG, GOLGA6L2, GPRIN1, GRM1, GSX1, HAUS4, HELB, HIVEP1, HNRNPK, HS3ST3B1, HSD17B11, HSD17B12, IGDCC3, IGF2BP3, IL6ST, INPP5J, ISLR2, ITGA2B, ITIH2, ITSN2, JMJD1C, KAT2B, KCNC1, KCNG3, KCNN3, KCNQ3, KCNRG, KIAA0040, KIF26B, KLHL25, KMT2A, KNDC1, KRR1, KRT1, KRT10, KRT4, KRTAP5-5, LIMCH1, LRP1, LRRC41, LVRN, LYPD2, LYRM2, MAN2A2, MAP3K19, MARCKSL1, MDC1, MEIS2, MGRN1, MKX, MMP9, MOV10L1, MPDZ, MROH2A, MROH8, MUC4, MYOT, NAF1, NAGLU, NBEAL2, NEDD9, NKAP, NOL10, NRG3, OLFM1, OR2L2, OR5B2, OR5F1, OR5K2, ORC6, OTOG, OTUD6A, OTULINL, PACS1, PBX4, PCDH10, PCDH12, PCDHGA4, PCDHGA7, PCGF2, PCSK5, PFKFB3, PIK3R1, PKHD1L1, PKLR, PLAC8L1, PLCG2, PLEKHA5, PLEKHM1, PLK3, PLXNB3, PNPLA7, PRB2, PRG4, PRMT5, PRMT8, PROK1, PROX1, PRR12, PSG9, PTPN21, PTPN3, PTPRS, PTPRZ1, PYROXD1, QRICH1, RBMXL1, REXO1, RFC3, RGPD3, RHBDF1, RNF212, RNF217, SCARA5, SCN1A, SDK1, SEC23B, SEC63, SHISA2, SLC10A7, SLC17A6, SLC17A7, SLC40A1, SLIT2, SMAD9, SMARCB1, SNW1, SOX17, SPTBN4, STXBP1, SYNE1, SYNJ1, SYNM, SYT17, TACR3, TARS1, TCF24, TENM4, TLL1, TOGARAM2, TONSL, TOP3B, TP53, TRPC3, TSSK1B, TTN, TUT4, UBE2L6, UBXN2B, UGT3A2, UNC5D, UPRT, UROS, VCX, VPS13B, VSIG10L, VWA1, VWDE, WARS2, WDFY4, WWC3, ZBED2, ZBTB20, ZBTB35, ZER1, ZFP62, ZNF208, ZNF280B, ZNF280D, ZNF462, ZNF467, ZNF575, ZNF700, ZNF726, ZNF786
Column: 13073_2021_926_MOESM5_ESM.xlsx-BoC209C4-CGI_gene

Genes (244): ABCA6, ABCC12, ADAMTSL1, ADGRD1, ADH1C, ADRA1A, AFF2, AGAP6, AGFG1, ANO1, APC, APOB, AR, ARHGDIB, ARK2C, ASB14, ATN1, ATP1B4, ATXN3, BCL2L10, BHLHA9, BNIP5, BPIFB2, BRINP3, BSX, BTN3A2, C1orf94, CATSPERE, CCT6A, CD86, CDHR2, CFAP299, CFAP44, CFH, CHD1, CKAP2, CLEC6A, CLSTN2, COL11A2, COL1A2, COL5A2, COL6A5, COL7A1, CPSF3, CPXCR1, CRYAA, CSGALNACT1, CSMD3, CTSC, CYP1A2, DDX54, DEAF1, DHTKD1, DHX8, DHX9, DICER1, DNAH8, DNAJC11, DPP6, DUOX1, EHMT1, EMID1, ENOX1, EVL, FAM124A, FAM133A, FAM186A, FAM20C, FANCC, FGD6, FIG4, FITM2, FSIP2, GABRR3, GFI1, GGT7, GHR, GNA15, GNPTG, GOLGA6L2, GPRIN1, GRM1, GSX1, HELB, HIVEP1, HRCT1, HS3ST3B1, HSD17B11, IGDCC3, IGF2BP3, IGFN1, IL6ST, INPP5J, ISLR2, ITGA2B, ITIH2, ITSN2, JMJD1C, KALRN, KAT2B, KCNC1, KCNG3, KCNN3, KCNQ3, KIAA0040, KIF26B, KLHL25, KNDC1, KRAS, KRR1, KRT1, KRT10, KRT4, KRTAP4-8, KRTAP5-5, LIMCH1, LRP1, LRRC41, LTBP1, LVRN, LYPD2, LYRM2, MAN2A2, MAP3K19, MARCKSL1, MEIS2, MGRN1, MKX, MMP16, MMP9, MOV10L1, MPDZ, MROH2A, MUC4, NBEAL2, NOL10, NRG3, OLFM1, OR5B2, OR5F1, ORC6, OTOG, OTUD6A, OTULINL, OVCH2, PACS1, PBX4, PCDH10, PCDH12, PCDH15, PCGF2, PCSK5, PFKFB3, PIK3CA, PIK3R1, PKHD1L1, PKLR, PLAC8L1, PLCG2, PLEKHA5, PLEKHM1, PLK3, PLXNB3, PNPLA7, PPDPF, PPEF1, PRB3, PRG4, PRMT8, PROK1, PROX1, PRR12, PSG9, PTPN21, PTPN3, PTPRS, PTPRZ1, PYROXD1, QRICH1, QSOX1, REXO1, RFC3, RGPD3, RHBDF1, RNF212, RNF217, RP1L1, SCARA5, SDK1, SEC23B, SEC63, SHISA2, SLC10A7, SLC17A6, SLC17A7, SLC40A1, SLCO1A2, SLIT2, SMAD9, SMARCB1, SNX9, SOX17, SPTBN4, STXBP1, SYNE1, SYNJ1, SYNM, SYT17, TARS1, TCF24, TENM4, TLL1, TNIK, TOGARAM2, TOP3B, TP53, TRPC3, TUT4, UBE2L6, UBXN2B, UGT3A2, UNC5D, UPRT, UROS, VCX, VPS13B, VPS39, VSIG10L, VWA1, VWDE, WARS2, WDFY4, WWC3, ZBTB20, ZBTB35, ZER1, ZFP62, ZNF208, ZNF280B, ZNF280D, ZNF462, ZNF467, ZNF575, ZNF786
Column: 13073_2021_926_MOESM5_ESM.xlsx-BoC209C5-gene

Genes (264): ABCA6, ABCC12, ADAMTSL1, ADGRD1, ADORA2A, ADRA1A, AFF2, AGAP6, AGFG1, ANO1, APC, APOB, APOBEC3F, AR, ARHGDIB, ARK2C, ASB14, ATF5, ATN1, ATP1B4, ATXN3, BCL2L10, BHLHA9, BNIP5, BORCS7, BPIFB2, BRINP3, BSX, BTN3A2, C16orf89, C1orf94, CATSPERE, CCT6A, CD86, CDHR2, CFAP299, CFAP44, CFH, CHD1, CKAP2, CLEC6A, CLSTN2, COL11A2, COL1A2, COL5A2, COL6A5, COL7A1, CPSF3, CPXCR1, CRPPA, CRYAA, CSGALNACT1, CSMD3, CTSC, CYP1A2, DDX54, DHTKD1, DHX8, DHX9, DICER1, DNAAF19, DNAH8, DNAJC11, DPP6, DUOX1, EHMT1, EMID1, ENOX1, EVL, FAM124A, FAM133A, FAM20C, FANCC, FGD6, FIG4, FITM2, FNIP1, FSIP2, GABRR3, GFI1, GGT7, GHR, GNA15, GNPTG, GOLGA6L2, GPRIN1, GRM1, GSX1, HAUS4, HELB, HIVEP1, HNRNPK, HRCT1, HS3ST3B1, HSD17B11, HSD17B12, IGDCC3, IGF2BP3, IL6ST, INPP5J, ISLR2, ITGA2B, ITIH2, ITSN2, JMJD1C, KAT2B, KCNC1, KCNG3, KCNN3, KCNQ3, KCNRG, KIAA0040, KIF26B, KLHL25, KMT2A, KNDC1, KRAS, KRR1, KRT1, KRT10, KRT4, KRTAP4-8, KRTAP5-5, LIMCH1, LRP1, LRRC41, LVRN, LYPD2, LYRM2, MADCAM1, MAN2A2, MAP3K19, MARCKSL1, MDC1, MEIS2, MGRN1, MKX, MMP9, MOV10L1, MPDZ, MROH2A, MROH8, MUC4, MYOT, NAGLU, NBEAL2, NEDD9, NOL10, NRG3, OLFM1, OR2L2, OR5B2, OR5F1, OR5K2, ORC6, OTOG, OTUD6A, OTULINL, PACS1, PBX4, PCDH10, PCDH12, PCDHGA4, PCDHGA7, PCGF2, PCSK5, PFKFB3, PIK3R1, PKHD1L1, PKLR, PLAC8L1, PLCG2, PLEKHA5, PLEKHM1, PLK3, PLXNB3, PNPLA7, PRB2, PRG4, PRMT5, PRMT8, PROK1, PROX1, PRR12, PSG9, PTPN21, PTPN3, PTPRS, PTPRZ1, PYROXD1, QRICH1, RBMXL1, REXO1, RFC3, RGPD3, RHBDF1, RNF212, RNF217, RP1L1, SCARA5, SCN1A, SDK1, SEC23B, SEC63, SHISA2, SLC10A7, SLC17A6, SLC17A7, SLC40A1, SLCO1A2, SLIT2, SMAD9, SMARCB1, SNW1, SOX17, SPTBN4, STXBP1, SYNE1, SYNJ1, SYNM, SYT17, TACR3, TARS1, TCF24, TENM4, TLL1, TNIK, TOGARAM2, TONSL, TOP3B, TP53, TRPC3, TSSK1B, TTN, TUT4, UBE2L6, UBXN2B, UGT3A2, UNC5D, UPRT, UROS, VCX, VPS13B, VPS39, VSIG10L, VWA1, VWDE, WARS2, WDFY4, WWC3, ZBED2, ZBTB20, ZBTB35, ZER1, ZFP62, ZNF208, ZNF280B, ZNF280D, ZNF462, ZNF467, ZNF575, ZNF700, ZNF726, ZNF786
Column: 13073_2021_926_MOESM5_ESM.xlsx-BoC209C5-CGI_gene

Genes (239): ABCA6, ABCC12, ADAMTSL1, ADGRD1, ADH1C, ADRA1A, AFF2, AGAP6, AGFG1, ANO1, APC, APOB, AR, ARAP3, ARHGDIB, ARK2C, ASB14, ATN1, ATP1B4, BCL2L10, BHLHA9, BNIP5, BPIFB2, BRINP3, BSX, BTN3A2, C1orf94, CATSPERE, CCT6A, CD86, CDHR2, CFAP299, CFAP44, CFH, CHD1, CKAP2, CLEC6A, CLSTN2, COL11A2, COL1A2, COL5A2, COL6A5, COL7A1, CPSF3, CPXCR1, CRYAA, CSGALNACT1, CTSC, CYP1A2, DDX54, DEAF1, DHTKD1, DHX8, DHX9, DICER1, DIPK1C, DNAH8, DNAJC11, DPP6, DUOX1, EHMT1, EMID1, ENOX1, EVL, FAM124A, FAM20C, FANCC, FGD6, FIG4, FITM2, FSIP2, GABRR3, GFI1, GGT7, GHR, GNA15, GNPTG, GOLGA6L2, GPRIN1, GRM1, GSX1, HIVEP1, HRCT1, HS3ST3B1, HSD17B11, IGDCC3, IGF2BP3, IL6ST, INPP5J, IRF2, ISLR2, ITGA2B, ITIH2, ITSN2, JMJD1C, KALRN, KAT2B, KCNC1, KCNG3, KCNN3, KCNQ3, KIAA0040, KIF26B, KLHL25, KNDC1, KRT1, KRT4, KRTAP5-5, LIMCH1, LRP1, LRRC41, LTBP1, LVRN, LYPD2, LYRM2, MAN2A2, MAN2C1, MAP3K19, MEIS2, MGRN1, MKX, MMP9, MOV10L1, MPDZ, MPP2, MROH2A, MUC4, NBEAL2, NOL10, NRG3, OLFM1, OR5B2, OR5F1, ORC6, OTOG, OTUD6A, OTULINL, OVCH2, PACS1, PBX4, PCDH10, PCDH12, PCDH15, PCGF2, PCSK5, PFKFB3, PIH1D2, PIK3CA, PIK3R1, PKHD1L1, PKLR, PLAC8L1, PLCG2, PLEKHA5, PLEKHM1, PLIN4, PLK3, PLXNB3, PNPLA7, POU6F2, PPDPF, PPEF1, PRB3, PRG4, PRMT8, PROK1, PROX1, PRR12, PSG9, PTPN21, PTPN3, PTPRS, PTPRZ1, PYROXD1, QRICH1, QSOX1, REXO1, RFC3, RGPD3, RHBDF1, RNF212, RNF217, SAMD1, SCARA5, SDK1, SEC23B, SEC63, SHISA2, SLC10A7, SLC17A6, SLC17A7, SLC40A1, SLIT2, SMAD9, SMARCB1, SNX9, SOX17, SPTBN4, STXBP1, SYNE1, SYNJ1, SYNM, SYT17, TARS1, TCF24, TENM4, TLL1, TOGARAM2, TOP3B, TP53, TRPC3, TUT4, UBE2L6, UBR4, UBXN11, UBXN2B, UGT3A2, ULK4, UNC5D, UPRT, UROS, VPS13B, VSIG10L, VWA1, VWDE, WARS2, WDFY4, WWC3, ZBTB20, ZBTB35, ZER1, ZFP62, ZNF280B, ZNF280D, ZNF462, ZNF467, ZNF575, ZNF628, ZNF786
Column: 13073_2021_926_MOESM5_ESM.xlsx-BoC209C6-gene

Genes (260): ABCA6, ABCC12, ADAMTSL1, ADGRD1, ADORA2A, ADRA1A, AFF2, AGAP6, AGFG1, ALPK2, ANO1, APC, APOB, APOBEC3F, AR, ARAP3, ARHGDIB, ARK2C, ASB14, ATF5, ATN1, ATP1B4, BCL2L10, BHLHA9, BNIP5, BORCS7, BPIFB2, BRINP3, BSX, BTN3A2, C16orf89, C1orf94, CATSPERE, CCT6A, CD86, CDHR2, CFAP299, CFAP44, CFH, CHD1, CKAP2, CLEC6A, CLSTN2, COL11A2, COL1A2, COL5A2, COL6A5, COL7A1, CPSF3, CPXCR1, CRPPA, CRYAA, CSGALNACT1, CTSC, CYP1A2, DDX54, DHTKD1, DHX8, DHX9, DICER1, DIPK1C, DNAAF19, DNAH8, DNAJC11, DPP6, DUOX1, EHMT1, EMID1, ENOX1, EVL, FAM124A, FAM20C, FANCC, FGD6, FIG4, FITM2, FNIP1, FSIP2, GABRR3, GFI1, GGT7, GHR, GNA15, GNPTG, GOLGA6L2, GPRIN1, GRM1, GSX1, HAUS4, HIVEP1, HNRNPK, HRCT1, HS3ST3B1, HSD17B11, HSD17B12, IGDCC3, IGF2BP3, IL6ST, INPP5J, ISLR2, ITGA2B, ITIH2, ITSN2, JMJD1C, KAT2B, KCNC1, KCNG3, KCNN3, KCNQ3, KCNRG, KIAA0040, KIF26B, KLHL25, KMT2A, KNDC1, KRT1, KRT4, KRTAP5-5, LIMCH1, LRP1, LRRC41, LVRN, LYPD2, LYRM2, MADCAM1, MAN2A2, MAN2C1, MAP3K19, MDC1, MEIS2, MGRN1, MKX, MMP9, MOV10L1, MPDZ, MROH2A, MROH8, MUC4, MYOT, NAGLU, NBEAL2, NEDD9, NOL10, NRG3, OLFM1, OR2L2, OR5B2, OR5F1, OR5K2, ORC6, OTOG, OTUD6A, OTULINL, PACS1, PBX4, PCDH10, PCDH12, PCDHGA4, PCDHGA7, PCGF2, PCSK5, PFKFB3, PIH1D2, PIK3R1, PKHD1L1, PKLR, PLAC8L1, PLCG2, PLEKHA5, PLEKHM1, PLK3, PLXNB3, PNPLA7, POU6F2, PPP2R5A, PRB2, PRG4, PRMT5, PRMT8, PROK1, PROX1, PRR12, PSG9, PTPN21, PTPN3, PTPRS, PTPRZ1, PYROXD1, QRICH1, RBMXL1, REXO1, RFC3, RGPD3, RHBDF1, RNF212, RNF217, SAMD1, SCARA5, SCN1A, SDK1, SEC23B, SEC63, SHISA2, SLC10A7, SLC17A6, SLC17A7, SLC40A1, SLIT2, SMAD9, SMARCB1, SNW1, SOX17, SPTBN4, STXBP1, SYNE1, SYNJ1, SYNM, SYT17, TACR3, TARS1, TCF24, TENM4, TLL1, TOGARAM2, TONSL, TOP3B, TP53, TRPC3, TSSK1B, TTN, TUT4, UBE2L6, UBR4, UBXN2B, UGT3A2, ULK4, UNC5D, UPRT, UROS, VPS13B, VSIG10L, VWA1, VWDE, WARS2, WDFY4, WWC3, ZBED2, ZBTB20, ZBTB35, ZER1, ZFP62, ZNF280B, ZNF280D, ZNF462, ZNF467, ZNF575, ZNF628, ZNF700, ZNF726, ZNF786
Column: 13073_2021_926_MOESM5_ESM.xlsx-BoC209C6-CGI_gene

Genes (280): AAK1, ABCA1, ABCA10, ABCC12, ABI3BP, ACCS, ACTRT3, ADAM8, AGFG2, AKR7A2, ALG2, AMPH, ANKRD11, ARAP2, ARHGAP20, ARHGEF6, ARID2, ARSF, ASCC2, ATP11A, ATXN3, AXDND1, AZI2, B3GAT3, BANK1, BCL9, BCORL1, BEND6, BEST1, BLNK, BTK, C12orf76, CACNA1G, CADPS, CAPN6, CASQ2, CBLL2, CCDC124, CCDC160, CCDC22, CCDC74B, CCNF, CCNI, CD163L1, CD300C, CD40, CDK18, CDT1, CEP152, CEP89, CEPT1, CH25H, CHST1, CLCN4, CLCN5, COL6A5, CRHR1, CRYAA, CSF2RA, CYP4F2, DCHS1, DGKH, DGKZ, DIAPH3, DICER1, DMD, DNAH1, DOCK5, DOCK6, DPPA4, DSCAM, DUSP8, EHD1, EP400, EPCAM, EPHA6, EPOR, ESYT2, FAM120B, FAM47C, FBXO41, FERMT1, FHAD1, FREM2, GABRG3, GBP4, GIMAP4, GJA3, GLB1L3, GLYR1, GNPTAB, GOLGA6L2, GOLGA8H, GPR179, GPT, GREB1, GRIN2C, GTF2IRD1, GTF3C1, HDAC8, HDAC9, HEXB, HEYL, HIVEP2, HMGN1, HNF1A, HOXC13, HPR, HRCT1, HTT, ICOSLG, IGSF10, IL37, IMMT, IP6K3, IRS2, ITGAX, ITPKB, JCAD, KAZN, KCNN3, KCTD8, KDM4E, KIF4B, KL, KMT2B, KMT2D, KRT16, KRT24, KRTAP4-8, L3MBTL1, LAMA4, LHX4, LIPH, LMAN1, LTBP4, MALRD1, MATR3, MET, MMP8, MOBP, MORC1, MPEG1, MPHOSPH8, MSANTD3, MSH4, MT1E, MTCL3, MTO1, MUC19, MUC4, MUC5B, MYBPC2, MYLK3, NACA, NBEA, NEFH, NFASC, NIBAN1, NMUR1, NOTCH1, NPIPB15, NPIPB5, NT5C1A, NUB1, NUDT7, OBSL1, OPA1, OR1I1, OR2M2, OR4A5, OR4C16, OR7G1, OTUD6B, OVCH2, OXR1, PAPPA, PARG, PCSK5, PGLYRP2, PLEC, PLEK, POLI, POLR1D, POM121L12, POU3F2, PPFIBP2, PPID, PREX1, PRKAR1A, PRRT1, PRRT4, PTPRB, QRICH2, QTRT1, RALGPS2, RAPGEF5, RASIP1, RBBP7, RECQL4, RFPL2, RFTN1, RIMS2, RNF207, RNF212, RP1, RP1L1, RSBN1L, S1PR4, SAG, SCAI, SCN8A, SEC22C, SEC63, SECISBP2, SEPTIN5, SGIP1, SHISA2, SHROOM4, SLC10A7, SLC12A5, SLC25A6, SLC35B4, SLC4A7, SLFN12L, SLITRK2, SMAD4, SMOX, SND1, SNED1, SORBS2, SORCS3, SPATA31A1, SPATA31G1, SPOCK3, SPTA1, SPTBN1, SPTBN5, SRSF6, STAC, SYNE1, SYT17, TAMM41, TATDN1, TBC1D30, TDRD5, TFIP11, TIGD3, TM6SF1, TMEM132B, TMEM151A, TMEM187, TMEM94, TOP1MT, TP53, TRIM44, TRPV3, TSBP1, TSHR, TULP4, TYRO3, UBA5, UBA7, UBE2NL, UBXN11, UXS1, VCX, VIT, VPS41, ZCCHC13, ZNF41, ZNF423, ZNF534, ZNF615, ZNF639, ZNF682, ZNF724, ZNF729, ZNF787, ZNF835
Column: 13073_2021_926_MOESM5_ESM.xlsx-BoC237K1-gene

Genes (291): AAK1, ABCA1, ABCA10, ABCC12, ABI3BP, ACCS, ACTRT3, ADAM8, AGFG2, AKR7A2, ALG2, AMPH, ANKRD11, APC, ARAP2, ARHGAP20, ARHGEF6, ARID2, ARSF, ASCC2, ATP11A, ATXN3, AXDND1, AZI2, B3GAT3, BANK1, BCL9, BCORL1, BEND6, BEST1, BLNK, BTK, C12orf76, C1QTNF5, CACNA1G, CADM3, CADPS, CAPN6, CBLL2, CCDC124, CCDC160, CCDC22, CCDC74B, CCNF, CCNI, CD163L1, CD248, CD300C, CD40, CDK18, CDT1, CEP152, CEP89, CEPT1, CH25H, CHST1, CLCN4, CLCN5, CLIP3, COL6A5, CRHR1, CRYAA, CSF2RA, CYP4F2, DCHS1, DGKH, DGKZ, DIAPH3, DICER1, DMD, DNAH1, DOCK5, DOCK6, DPPA4, DSCAM, DUSP8, EFCAB13, EHD1, EP400, EPHA6, EPOR, ESYT2, FAM47C, FCGR3B, FERMT1, FHAD1, FREM2, GABRG3, GBP4, GIMAP4, GJA3, GLB1L3, GLYR1, GNPTAB, GOLGA6L2, GOLGA8H, GPR179, GPT, GREB1, GRIN2C, GTF2IRD1, GTF3C1, HDAC8, HDAC9, HEXB, HEYL, HIVEP2, HMGN1, HNF1A, HOXC13, HPR, HRCT1, HTT, ICOSLG, IGSF10, IL37, IMMT, IP6K3, IPCEF1, IRS2, IRX1, ITGAX, ITPKB, JCAD, KAZN, KCNN3, KCTD8, KDM4E, KIF27, KIF4B, KL, KMT2B, KRT16, KRT24, KRTAP4-8, L3MBTL1, LAMA4, LHX4, LIPH, LMAN1, LRRN1, LTBP4, LY6D, MADCAM1, MALRD1, MATR3, MET, MMP8, MOBP, MORC1, MPEG1, MPHOSPH8, MROH8, MSANTD3, MSH4, MT1E, MTCL3, MTO1, MUC4, MUC5B, MYBPC2, MYLK3, NACA, NBEA, NEFH, NFASC, NIBAN1, NMUR1, NOTCH1, NPIPB15, NT5C1A, NTN5, NUB1, NUDT7, OBSL1, OPA1, OR1I1, OR2M2, OR4A5, OR4C16, OR7G1, OTUD6B, OXR1, PAPPA, PARG, PCSK1, PCSK5, PGLYRP2, PLA2G4E, PLEC, PLEK, POLI, POLR1D, POM121L12, POU3F2, PPFIBP2, PPID, PREX1, PRRT1, PRRT4, PTPRB, QTRT1, RAPGEF5, RASIP1, RBBP7, RBMXL3, RFPL2, RFTN1, RIMS2, RIPPLY1, RNF212, RP1, RP1L1, RSBN1L, S100A3, S1PR4, SAG, SCAI, SCN8A, SCN9A, SEC22C, SEC63, SECISBP2, SEMA6A, SEPTIN5, SGIP1, SHISA2, SHROOM4, SLC10A7, SLC12A5, SLC25A6, SLC35B4, SLC4A7, SLFN12L, SLITRK2, SMAD4, SMOX, SND1, SNED1, SORCS3, SPATA31A1, SPATA31G1, SPOCK3, SPTA1, SPTBN1, SPTBN5, SRSF6, STAC, SYNE1, SYT17, TAMM41, TATDN1, TBC1D30, TDRD5, TFIP11, TIGD3, TM4SF18, TM6SF1, TMEM132B, TMEM151A, TMEM187, TMEM94, TOP1MT, TP53, TRIM44, TRPV3, TSBP1, TSHR, TTN, TULP4, UBA5, UBA7, UBE2NL, UXS1, VCX, VIT, VPS41, ZCCHC13, ZNF229, ZNF41, ZNF423, ZNF493, ZNF534, ZNF615, ZNF639, ZNF682, ZNF700, ZNF724, ZNF729, ZNF787, ZNF835
Column: 13073_2021_926_MOESM5_ESM.xlsx-BoC237K1-CGI_gene

Genes (273): AAK1, ABCA10, ABCC12, ABI3BP, ACCS, ACTRT3, ADAM8, AGFG2, AKR7A2, ALG2, AMPH, ANKRD11, ARAP2, ARHGAP20, ARHGEF6, ARID2, ARSF, ASCC2, ATP11A, ATXN3, AXDND1, B3GAT3, BANK1, BCL9, BCORL1, BEND6, BEST1, BLNK, BTK, C12orf76, CACNA1G, CADPS, CAPN6, CBLL2, CCDC160, CCDC74B, CCNF, CCNI, CD163L1, CD300C, CD40, CDK18, CDT1, CEP152, CEP89, CEPT1, CH25H, CHCHD3, CHST1, CLCN4, CLCN5, COL6A5, CRYAA, CSF2RA, CYP4F2, DCHS1, DGKH, DGKZ, DIAPH3, DICER1, DIP2C, DMD, DNAH1, DOCK5, DOCK6, DPPA4, DSCAM, EHD1, EP400, EPCAM, EPHA6, EPOR, ESYT2, FAM47C, FBXO41, FERMT1, FHAD1, FREM2, GABRG3, GBP4, GIMAP4, GJA3, GLB1L3, GLYR1, GNPTAB, GOLGA6L2, GPR179, GPT, GREB1, GRIN2C, GTF2IRD1, GTF3C1, HDAC8, HDAC9, HEXB, HEYL, HIVEP2, HNF1A, HOXC13, HPR, HRCT1, IGSF10, IL37, IMMT, IP6K3, IRS2, ITGAX, ITPKB, JCAD, KAZN, KCNN3, KCTD8, KDM4E, KIF4B, KL, KMT2B, KMT2D, KRT16, KRT24, KRT4, KRTAP4-8, KRTAP5-3, KRTAP5-7, L3MBTL1, LAMA4, LHX4, LIPH, LMAN1, LTBP4, MALRD1, MAP2K1, MATR3, MET, MOBP, MORC1, MPEG1, MPHOSPH8, MRPS17, MSANTD3, MSH4, MT1E, MTCL3, MTO1, MUC4, MUC5B, MYBPC2, MYLK3, NACA, NBEA, NCAPG2, NEFH, NFASC, NIBAN1, NMUR1, NPIPB15, NPIPB5, NT5C1A, NUB1, NUDT7, OBSL1, OPA1, OR1I1, OR2M2, OR4A5, OR4C16, OR7G1, OTUD6B, OVCH2, OXR1, PAPPA, PARG, PCSK5, PGLYRP2, PKN2, PLEC, PLEK, POLI, POLR1D, POM121L12, POU3F2, PPFIBP2, PPID, PREX1, PRKAR1A, PRRT1, PTPRB, QRICH2, QTRT1, RALGPS2, RAPGEF5, RASIP1, RBBP7, RECQL4, RFTN1, RNF212, RNF31, RP1, RP1L1, RSBN1L, S1PR4, SAG, SAMD1, SCAI, SCN8A, SEC22C, SECISBP2, SEPTIN5, SGIP1, SHISA2, SHROOM4, SLC12A5, SLC25A6, SLC35B4, SLC4A7, SLFN12L, SLITRK2, SMAD4, SMOX, SND1, SNED1, SORBS2, SORCS3, SPATA31A1, SPATA31G1, SPOCK3, SPTA1, SPTBN1, SPTBN5, SRSF6, STAC, SYNE1, SYT17, TAMM41, TATDN1, TBC1D30, TDRD5, TEX15, TFIP11, TIGD3, TM6SF1, TMEM132B, TMEM151A, TMEM187, TMEM94, TOP1MT, TP53, TRIM44, TRPV3, TSBP1, TSHR, TULP4, TYRO3, UBA5, UBA7, UBE2NL, UBXN11, UXS1, VCX, VIT, VPS41, ZCCHC13, ZFYVE9, ZHX3, ZNF41, ZNF423, ZNF534, ZNF615, ZNF639, ZNF682, ZNF724, ZNF729, ZNF835, ZNF865
Column: 13073_2021_926_MOESM5_ESM.xlsx-BoC237C1-gene

Paper: PMC8283888 (part 10 of 14)
